Paper: PMC9953563
Gene lists read by software from the paper's tables and supplementary files (Rummagene). Names were converted to human gene symbols, whatever the organism studied; row order is not kept.

Column: biomedicines-11-00525.nxml--Gene
Caption: genes (DEGs) with a two-fold change or more are summarized in Table 1 and **Table 2**  DEGs following completion of CCRT, and patient is tumour-free (Sample 2)* CHI3L1* DEFA1* PF4ANXA3MMP9CD177* CAMP* F2RL1EPB42* DEFA4LRG1* COL18A1IL1R2TREM1NAMPTS100A8ISG15COL9A2SOCS1IL2RCSF1C3AR1FGFR2P2RY14EEF2KCEBPECD24CLC
Genes (21): ANXA3, C3AR1, CD177, CD24, CEBPE, CLC, COL9A2, CSF1, EEF2K, EPB42, FGFR2, IL1R2, IL2RA, ISG15, LRG1, MMP9, NAMPT, P2RY14, S100A8, SOCS1, TREM1
